Paper: PMC10860275
Source: Rummagene, which extracts columns of genes from supplementary tables. Genes are given as human symbols even where the study used another organism, and not in the table's order.

Column: 13148_2024_1632_MOESM2_ESM.xlsx-Table_S1-Unnamed_0
Genes (14): TLN1, MYH9, PDLIM1, FLNA, ACTB, IQGAP1, MYL6, INF2, MYH10, DSTN, CAPZB, FLNB, CD2AP, ACTN4

Column: 13148_2024_1632_MOESM2_ESM.xlsx-Table_S2-Table_S2_The_list_of_7_immune_checkpoint_genes
Genes (7): HOXA9, MGMT, EGFR, SOX2, AKR1C1, EZH2, TBX5

Column: 13148_2024_1632_MOESM2_ESM.xlsx-Table_S3-Table_S3_The_list_of_8_chemotherapy_sensitivity-related_genes
Genes (8): CD274, PDCD1LG2, LAG3, CTLA4, SIGLEC15, PDCD1, HAVCR2, TIGIT

Column: 13148_2024_1632_MOESM2_ESM.xlsx-Table_S4-Unnamed_1
Genes (5): GSTA2, PKP3, GJB2, FOSL1, SERPINB5

Column: 13148_2024_1632_MOESM2_ESM.xlsx-Table_S5-Table_S5_The_list_of_198_DEGs
Genes (193): GSTA2, RIN1, CDCP1, TNFRSF12A, MMP28, SOX9, MYH14, LAMC2, PYGB, CALCA, PCSK1, ARL14, LSR, PAQR4, DKK1, KRT8, ASCL1, RAB27B, B3GNT3, HSPG2, FGFBP1, LY6D, IL20RB, EPHA2, NHSL3, C1orf116, FSTL3, FLNA, HHLA2, SCEL, KRT15, CYP2S1, BARX2, ANPEP, MZB1, FLNB, CACNG4, SLCO4A1, ANLN, RNF39, SACK1A, F2RL1, KRT81, PHLDA2, PLEKHA7, CXCL13, PGC, PPL, CDH3, KIT, TNNT1, EPHA1, S100A2, BCL9L, LAMA3, RHBDF1, SLC7A2, GJB3, FCRLA, HTR1D, FOXQ1, TFF2, SGPP2, SH3RF2, PTK6, KLK6, FUT3, EGFR, COBL, PSCA, PTPRH, NPAS2, KRT19, TCN1, AHNAK2, PLXNB2, KLK12, LAD1, INF2, BAIAP2L2, MYEOV, FA2H, UNC13D, EVPL, TRIM29, SLC2A1, EEF1A2, EREG, KRT80, ACTN4, LAMB3, LAMA5, VSIG1, PTPRU, MET, SST, TNFRSF17, ALS2CL, PLXNB3, FCRL5, MUC16, SERINC2, BPIFA1, CST6, SPTBN2, GALNT3, GALNT12, EPS8L1, SFN, ITGB8, FGA, FRMD5, CDC42EP1, SYT8, PPP1R13L, CDA, PLEC, TNS4, CLDN9, MACC1, FGG, FSCN1, GALNT5, NGEF, KRT7, SEC11C, CLCF1, ABCC3, GFRA3, FGL1, PKP3, PROM2, NT5E, TM4SF4, HMGA2, CLDN1, REEP6, GSTA1, AHDC1, MMP11, IRS1, IVL, KRT6A, KRT6B, FOSL1, MSLN, CD79A, MUC21, ZNF185, SEMA3B, ZNF114, ITGA3, VGLL1, MYOF, S100A16, COL17A1, TRPM4, PRSS22, KRT17, CD109, LIPH, MST1R, NMU, VSTM2L, ITPKA, ITPR3, GJB2, SERPINB5, WNT7B, KLK7, SLC16A3, PLAU, ADAM8, XDH, ITGB4, ITGA2, NMNAT2, SYT12, ANXA3, MSMB, KRT16, KCNN4, RHBDL2, IL22RA1, ARHGEF16, BAALC, CA9, AKR1C1, MS4A1, AGRN, PLEK2, SPRR1B, S100A14
